Paper: PMC4014314
Gene lists read by software from the paper's tables and supplementary files (Rummagene). Names were converted to human gene symbols, whatever the organism studied; row order is not kept.

Column: v1.xml-Table_1-Unnamed_0
Genes (30): ALOX12, APOE, CCL5, CYBA, CYGB, DGKK, DHCR24, DUOX1, EPHX2, EPX, GPX2, GSR, IPCEF1, KRT1, LPO, MBL2, MPO, NOS2, NOX5, PNKP, PXDNL, RNF7, SCARA3, SFTPD, SGK2, SIRT2, STK25, TPO, TXNDC2, TXNRD1

Column: v1.xml-Table_2-Unnamed_0
Genes (26): ALB, ALOX12, AOX1, CCL5, DUOX1, DUSP1, EPHX2, EPX, GLRX2, GPR156, GPX2, GPX6, GSR, IPCEF1, NOS2, NOX5, PRDX3, PRDX4, PXDNL, SFTPD, SGK2, SRXN1, TESMIN, TPO, TTN, TXNRD1
